Paper: PMC12721047
Source: Rummagene, which extracts columns of genes from supplementary tables. Genes are given as human symbols even where the study used another organism, and not in the table's order.

Column: mmc4.pdf-9-Unnamed_5
Genes (5): POU5F1, PROM1, SENP1, SNAI1, TWIST1
